Paper: PMC3307948
Gene lists read by software from the paper's tables and supplementary files (Rummagene). Names were converted to human gene symbols, whatever the organism studied; row order is not kept.

Column: v1.xml-Table_1-Gene
Genes (11): CD74, CDKN2A, CXCL12, CXCR4, EGFR, GFAP, MIF, PLAGL2, TNC, TP53, VIM
